Source: Rummagene, which extracts columns of genes from supplementary tables. Genes are given as human symbols even where the study used another organism, and not in the table's order.

Genes (249): AGER, ALOX12, ALOX15, ALOX5, AREG, ARG1, ATF2, BCL2L1, BCL6, BIRC2, BORCS8-MEF2B, C1QA, C1QB, C1R, C1S, C2, C3, C3AR1, C4A, C5, C6, C7, C8A, C8B, C9, CCL11, CCL13, CCL16, CCL17, CCL19, CCL2, CCL20, CCL21, CCL22, CCL23, CCL24, CCL3, CCL4, CCL5, CCL7, CCL8, CCR1, CCR2, CCR3, CCR4, CCR7, CD163, CD4, CD40, CD40LG, CD55, CD86, CDC42, CEBPB, CFB, CFD, CFL1, CREB1, CRP, CSF1, CSF2, CSF3, CXCL1, CXCL10, CXCL2, CXCL3, CXCL5, CXCL6, CXCL8, CXCL9, CXCR1, CXCR2, CXCR4, CYSLTR1, CYSLTR2, DAXX, DDIT3, DEFA1, ELK1, FASLG, FLT1, FOS, FXYD2, GNAQ, GNAS, GNB1, GNGT1, GRB2, HDAC4, HIF1A, HLA-DRA, HLA-DRB1, HMGB1, HMGB2, HMGN1, HRAS, HSH2D, HSPB1, HSPB2, IFI44, IFIT1, IFIT2, IFIT3, IFNA1, IFNB1, IFNG, IL10, IL10RB, IL11, IL12A, IL12B, IL13, IL15, IL17A, IL18, IL18RAP, IL1A, IL1B, IL1R1, IL1RAP, IL1RN, IL2, IL21, IL22, IL22RA2, IL23A, IL23R, IL3, IL4, IL5, IL6, IL6R, IL7, IL9, IRF1, IRF3, IRF5, IRF7, ITGB2, JUN, KEAP1, KNG1, LIMK1, LTA, LTB, LTB4R, LTB4R2, LY96, MAFF, MAFG, MAFK, MAP2K1, MAP2K4, MAP2K6, MAP3K1, MAP3K5, MAP3K7, MAP3K9, MAPK1, MAPK14, MAPK3, MAPK8, MAPKAPK2, MAPKAPK5, MASP1, MASP2, MAX, MBL2, MEF2A, MEF2C, MEF2D, MKNK1, MMP3, MMP9, MRC1, MX1, MX2, MYC, MYD88, MYL2, NFATC3, NFE2L2, NFKB1, NLRP3, NOD1, NOD2, NOS2, NOX1, NR3C1, OAS2, OASL, OXER1, PDGFA, PIK3C2G, PLA2G4A, PLCB1, PPP1R12B, PRKCA, PRKCB, PTGDR2, PTGER1, PTGER2, PTGER3, PTGER4, PTGFR, PTGIR, PTGS1, PTGS2, PTK2, RAC1, RAF1, RAPGEF2, RELA, RELB, RHOA, RIPK1, RIPK2, ROCK2, RPS6KA5, SHC1, SMAD7, STAT1, STAT2, STAT3, TBXA2R, TCF4, TGFB1, TGFB2, TGFB3, TGFBR1, TLR1, TLR2, TLR3, TLR4, TLR5, TLR6, TLR7, TLR8, TLR9, TNF, TNFAIP3, TNFSF14, TOLLIP, TRADD, TRAF2, TREM2, TSLP, TWIST2, TYROBP
Column: Table_3.XLSX-Inflammation-GeneName
Caption: (TEMRA) (32), including cytotoxic molecules (e.g., GZMA, GZMB, IFNG, GZMH, GNLY) (Figure 2F and **Supplementary Table 3**)  Click here for additional data file

Genes (10): CCR5, CCR6, CXCR6, DPP4, GZMK, IL18R1, IL23R, KLRB1, LGALS3, RORC
Column: Table_3.XLSX-MAIT-ZBTB16
Caption: (TEMRA) (32), including cytotoxic molecules (e.g., GZMA, GZMB, IFNG, GZMH, GNLY) (Figure 2F and **Supplementary Table 3**)  Click here for additional data file

Genes (23): ATM, ATR, B3GAT1, CCND1, CCNE1, CDC25A, CDKN2A, HMGB1, KLRG1, MAPKAPK2, MKI67, MRE11, MTOR, MYC, PRKAA1, RAD1, RAD17, RAD50, RELA, RELB, SESN2, SESN3, TNF
Column: Table_3.XLSX-Senescence-SESN1
Caption: (TEMRA) (32), including cytotoxic molecules (e.g., GZMA, GZMB, IFNG, GZMH, GNLY) (Figure 2F and **Supplementary Table 3**)  Click here for additional data file

Genes (14): FCGR3A, FCRL6, GNLY, HCST, KIR2DL1, KLRB1, KLRC1, KLRC2, KLRD1, KLRF1, KLRG1, KLRK1, NCAM1, TYROBP
Column: Table_3.XLSX-NK_Cytotoxicity-NKG7
Caption: (TEMRA) (32), including cytotoxic molecules (e.g., GZMA, GZMB, IFNG, GZMH, GNLY) (Figure 2F and **Supplementary Table 3**)  Click here for additional data file

Paper: PMC8010670 (part 4 of 4)
